Paper: PMC7997388
Gene lists read by software from the paper's tables and supplementary files (Rummagene). Names were converted to human gene symbols, whatever the organism studied; row order is not kept.

Column: mmc1.xlsx-1_TS2_Union_Compl_Sig-Unnamed_3; mmc1.xlsx-2_TS2_Union_Compl_Sig_Analy-Unnamed_5
Genes (12): C3 C4B C4BPA C5AR1 C5AR2 C7 C8A CFH CFI COLEC11 CR2 SERPING1
